Gene lists read by software from the paper's tables and supplementary files (Rummagene). Names were converted to human gene symbols, whatever the organism studied; row order is not kept.

Genes (21): ACO1, ALDH9A1, DLAT, ADSS1, FH, BPGM, PPAT, PFKM, ADPGK, SUCLA2, RRM2B, G6PD, PSPH, SDHAF3, IMPDH2, DCK, HMGCS1, UMPS, NNT, IMPDH1, L2HGDH
Column: 41419_2019_1652_MOESM1_ESM.doc-0-Genes
Caption: Master Mix (Promega, Madison, Wisconsin, USA). The primer sequences used are listed in Table **S1**  Supplementary Data

Paper: PMC6538639
